Paper: PMC5775420
Gene lists read by software from the paper's tables and supplementary files (Rummagene). Names were converted to human gene symbols, whatever the organism studied; row order is not kept.

Column: 41598_2018_19451_MOESM7_ESM.xlsx-Glioma_Comparison_Set_UP_DOWN-GeneName
Caption: hundred twenty-five glioma-associated genes were entered into the DAVID function annotation algorithm (Supplementary Table **6**)  Dataset 6
Genes (120): GFAP PLK2 FYN RPS6KA2 CD28 TIMP1 NLK CD44 MMP3 DLL3 GPNMB BRSK1 LRP1 FGFR2 SOX2 HRK NRG1 PAK1 MELK TOP2A CTLA4 CD80 FOXP1 POSTN CXCL10 DOCK1 CDK2 FOS CD40 EGR1 PTEN TAGLN3 BMP1 ERBB2 AXL MET ERBB3 MEF2C IGFBP2 NKX2-2 PDGFRB TGFBR1 MRAS WIF1 TOP1 JUN CSF1R TRIO CRISPLD2 TAGLN2 RELA S100A3 FOXM1 DKK3 EPHB2 VIM KDR MMP9 FGFR1 MMP2 PTPRN2 IL4 CASP3 SOX6 STAT3 MAPK9 CDKN2C PLK1 OPALIN FRK BRCA1 CCL2 EZH1 TMEM100 IL7 ABCC8 ABL1 SPARC ERBB4 PDGFRA ECT2 DAPK1 AURKA ICAM1 AKT2 TNFRSF12A BMP2 BMP7 MMP8 AQP4 SP1 RHOA MMP16 CALCRL WWTR1 RYR2 MYC PDK1 ARAF CX3CL1 S100B MMP15 TNC TIMP2 DNMT1 EGFR BTK KIF11 ZEB1 MBP SPP1 HIF1A BAX VEGFA SPRY2 CTNNB1 CAMKK2 TGFB1 RRAS EPHA8

Column: 41598_2018_19451_MOESM8_ESM.xlsx-Pathway_Gene_Assignment-Gene_Name; 41598_2018_19451_MOESM8_ESM.xlsx-Pathway_Gene_Assignment-Human_Gene_ID
Caption: next distributed between these pathways based on the DAVID pathway cluster analysis (Supplementary Table **7**)  Dataset 7
Genes (65): EGR1 MMP9 BRSK1 JUN BAX RHOA ERBB2 MEF2C HIF1A EPHB2 EGFR GPNMB BMP7 PDGFRA CD80 SOX2 CD40 CDK2 OPALIN VEGFA STAT3 CXCL10 CD28 NRG1 ZEB1 DKK3 PTEN ICAM1 TIMP1 IL4 IGFBP2 KIF11 RELA CTNNB1 MYC CTLA4 TNFRSF12A SPP1 MET SOX6 BTK TOP2A CAMKK2 FGFR1 MAPK9 BMP2 DLL3 CSF1R TGFB1 KDR ANGPT2 BRCA1 TOP1 CDKN2C FOS CD44 DNMT1 POSTN FGFR2 CASP3 CX3CL1 TNC CCL2 LRP1 AKT2

Column: 41598_2018_19451_MOESM2_ESM.xlsx-Supplementary_Table1-Gene_Symbol
Caption: dataset and the hierarchical clustering of samples is illustrated as a column dendrogram (Fig. **1**)  Dataset 1
Genes (1707): BAK1 SPC25 SPOCK2 SSTR2 ENPP5 GARNL3 HCFC1R1 STAU2 PLEKHB2 DPYSL5 HCN1 TLN1 ARHGAP26 SMC4 ATP8B1 MTMR10 MME NBL1 FA2H TK1 EPHB6 CNNM1 TRIM37 FCHSD2 PLPP4 NEFM MYO5B MBOAT1 FHOD3 TNC NSF TTK CCDC39 CDS1 CLSTN1 OLFM3 STMN4 PRIM1 NFKB1 ABCD2 GLRA2 ETFRF1 ABAT SGIP1 GLRB PSTPIP2 RNASET2 CSF2RB MYO1F PIM2 RBL1 ITGA4 ATP6V1E1 RBM11 VWA5B2 SLC35F4 RIMS1 CBFB TLR1 STIL OIP5 GAS7 FBXO31 DOC2A AR GUCY1B1 ACTL6A ROBO2 CSPG4 GPR61 NECAP1 CAMKK2 LMO7 DGKE CDKL5 PGAM1 RRM1 UGDH MCM4 TTL PANX2 CDKN1A EML2 GRM1 SLC15A2 SASS6 DRC2 TSPAN17 CAMK2N2 PHACTR1 FYN ATRNL1 PPM1L RGS7BP THBS4 PLN ZER1 FSD1 RAD51 RGR PPFIA3 CALY KIF11 CHRM3 RCAN1 CORO2B CHI3L1 ADRA1A PCNX2 NDUFA5 STAC2 PDE9A MAP3K10 MMP16 ATP1B1 TGFA RASGEF1A MANSC1 SLC32A1 GMNN NAPEPLD PRKAA2 IL1RAP KCNK2 PRICKLE1 CCDC110 TNS3 MMP19 NDRG1 TMPRSS7 CALCRL TOP2B GNB5 CORO2A DCUN1D2 RGS6 LPCAT4 TTR NR4A2 TSPAN11 DNAJC6 PCSK1 ANK3 SYT13 DCBLD1 MCM6 TLR4 ECT2 SPP1 NAV3 ADAM9 MTBP NUCLEOLIN RIMS3 RORB NRM GPSM2 ITPKA ARHGEF4 GALNT14 SLC1A2 OTOF MGP REEP3 TDP1 DLAT CALB1 ZMYND12 MAOB MZF1 GABRA5 GINS1 CYP4X1 LIMD1 UNC5C TTC33 SIPA1 SLITRK4 ANTXR1 FSTL4 TSHZ1 CDKN2B MEIS2 NPTN ALAS1 BMP1 FXYD1 JPH3 CAMTA2 LNX1 SGCD NRXN3 GRM7 RPS9 CHRNA3 DAP CHD7 NRAS SV2A LPCAT2 WDR47 GRID2 KCNIP2 PIP5K1B GRM2 CD44 CNOT6 GRIN2C DAB2 SCN2B RBP4 MAGEH1 SLC39A6 SCFD2 POLG POLE2 FRYL XRN2 CRHBP MCM5 TMEM26 SLC25A13 SLC39A1 MCM7 CRIP2 DHFR CDC6 MRAS NPM1 GNG7 PROM1 KLHL6 DCLK2 TNFRSF11B CLCA1 PLK4 CPNE3 GPLD1 MAL PDGFRA ITIH3 WFS1 EYA4 PLAT TIMP1 PTK2B MAP4K4 RPS6KA5 GNAL CDH9 KCNS3 CBS ADAMTS20 IFNGR1 BRCA1 PAK1 TEAD1 CCND2 ST6GALNAC6 CNDP1 ITPR1 SEMA3C CXCL12 DBI ARHGEF6 LRRK2 ARMCX3 GREM1 SLC25A18 DLG4 ADAMTS12 SCP2 IMPACT GRM8 NCKIPSD DACH1 ZSWIM1 CXCL14 ACADL SYT10 TRIM25 SLC7A10 CDKL1 CHRNA5 TMEM86A MCTP2 EGR3 MOXD1 ATP2B1 MAPK10 PDHA1 L1CAM OPALIN LMNB1 AJAP1 CD86 TTLL7 LBH PTPRR COCH FMNL3 EFNB2 RAB31 PITPNM3 FANCI AASS STARD9 NAP1L3 MCM3 ARAP1 SORT1 PLD5 FOXP1 DTL HIP1 SERPINE2 NOTCH1 PIP4K2C SLC6A11 LGI4 MYO16 PLCB4 SLC4A10 KCNK9 ZEB1 NKAIN4 RAD51AP1 ADCY2 KLHL4 MDH1 LAMA4 CNR1 NCAPD2 CRTAP VIP HIVEP2 ELMOD1 PTPRO CACNA2D3 NCAPH APLP1 CSRP1 VSNL1 GABRA4 ARPC1B ADCYAP1 NXPH1 RTN4RL1 HECTD2 FUT9 GFOD1 HMGB2 CSK LRRC7 PNPO RALYL ELAVL3 IFT57 ADCY5 RPUSD1 TCN2 ZC3H6 IGSF11 N4BP2 CLTRN MRTFB ADAMTS3 CAMTA1 TPPP3 PLEKHB1 NRGN ARHGAP5 DLX5 B3GALT1 PRKCA NPPC NKIRAS1 NUP43 SYT6 RHOQ KLHL5 FUBP1 STK10 ASPNAT UCHL1 OSMR ASPM DOCK1 SEMA4F TPM1 SLC7A4 CENPO CACNB3 KCNT2 KLHL34 NSL1 CAMKV CTNNB1 SNCB SLC27A1 PRKCZ ARSJ C1QL1 HS6ST3 ANKRD34A KIF18A IKZF2 MAL2 CLSPN DAAM2 GPRIN3 TSPAN33 SLC26A8 TIMM17B RBM24 TPPP SLC35F3 MIDN CDIPT PCMTD2 KLC2 MTA2 MMD PLXNB3 CABP1 MAPK9 BAIAP2 SYT1 NIPBL SV2B RASL11B SLC7A7 GRPR RACGAP1 GABRD TNR PLXNA3 SMC2 PELI3 CAV1 TACC3 IFNAR2 NME5 NSMAF RHOJ TMC7 STMN2 SHROOM2 TIA1 E2F7 ALDH1L2 THSD4 SYTL2 AURKB DRP2 SPON1 SLC25A14 CADPS CDCA8 BRIP1 MASP1 SMARCC1 PTN INSIG1 ENPP2 BCAT1 ARPP21 OTX1 CLXN BCL11A LRRCC1 LMTK2 PPARGC1A SLC25A12 PCMT1 DDAH2 MASTL KCNQ5 NNAT CACNG5 SPATA2L CENPI ATP1A1 SLC5A7 OSBP2 PDK2 SLC6A15 LCN2 TMEM100 EIF2B1 RARB LMBRD1 SNX1 SNCA SHANK2 STMN3 ABLIM1 PDXK RAPGEF4 RSPO3 SPOCK1 HTR5A EPHA7 TIMELESS FBXO16 KCNIP4 WDR17 RPS27L PCSK2 FADS6 ATPAF1 C2CD2L SYT7 SUCLA2 SYNPR FADS1 VCAN RSPO1 NONO CPNE2 NRG1 LRRC34 ICA1L CHRNB2 SH3RF2 PITPNM2 SPARCL1 RNF112 TMEM192 TUBA4A DSCAM KCNH5 CD9 APBB1 MYBL1 SNX9 XPO1 PAK2 OXR1 SRGAP1 PTPN3 NIPA1 GPRC5B FAR2 CPLX1 CDH12 CNKSR2 ABCB9 TRIP13 ATP2B2 HPCA MYCT1 KCNJ3 ANKRD45 PNLIP TTC39B CENPP ARL2BP EIF5A2 TYROBP HPRT1 BMP3 LRP1 SLC36A1 HFM1 LRFN5 DGKH MAT2B DIO2 SMS SLC13A5 CACNA2D1 APBB1IP EFNA5 HMOX1 MSN WDR1 CLIC6 EPHA6 NDC80 GABRG2 USP1 MCTP1 MPPED1 CD244 GNAI3 TOMM70 VSTM2A CCK NEUROD1 ATXN7L3 RHOC PTPN9 PPP2R2C CEP72 CDK8 CAMKK1 DUSP26 MMP15 SH3BP4 GRIA1 FRMPD4 SHANK1 NEK2 ITPR2 PDE10A FANCD2 CKAP2 REST ZDHHC6 TC2N RASGRF1 CDKL2 ACTR3B RPS12 SLC4A7 TTC7B GGT7 LCAT PACSIN1 SCAMP2 THY1 PROKR2 RPS8 TTLL5 RCBTB2 MMUT FGF14 CENPF DRD2 STX1B ADD2 PPP3R1 CENPK SLC6A7 CMTM6 RFC3 REV3L POPDC1 SERPINE1 AKNA TCF19 ALDOC NOX4 ADRA2C ABLIM3 BRSK1 PRKD3 NPTX1 ANXA11 SWAP70 EFS MEGF11 EPN2 SST MAPRE3 EXO1 NT5DC3 CNTN5 SPAG6 NCDN CHST2 ATAD2B PARP6 ST8SIA3 DGKI CDKN3 CBLN1 STX1A YPEL4 CADPS2 ESRRG ADARB2 DNAI3 SFXN5 THRB PLA2G4E PTBP1 RBMX EFR3B MAML2 SGTB KLHL13 LMO3 CADM3 LYPD6 IL33 SH3RF1 MGAT4C ASNS GABBR1 SLC2A13 ITGB8 ME3 CX3CL1 PRMT8 TRAFD1 CACNG2 RSU1 LIN7A MATN4 CAMK2A SRD5A1 BTBD7 DLGAP2 GRAMD1C ST8SIA5 PRDX1 ANXA2 CENPA TMEM41A TOLLIP MYO9B ASPH BMPR1B CKAP2L SHC4 FGFRL1 BARD1 HRH2 USP24 DNMT1 CLSTN2 DUSP1 IDH3A ATL1 ABTB2 WBP2 ANKRD34C FBXW7 ELOVL2 GNAZ NEGR1 FMNL1 OSTF1 GABRA1 GDA DISC1 FABP5 MAPK4 PAK6 SPRYD3 HS3ST2 NFATC2 TMTC1 INPP4A PRODH CCL2 RLBP1 STOML3 ATP2B3 TMEM25 SDC3 HTR1D TMEM218 MEF2C TCEA2 PRR11 CNTNAP4 IQUB CDK5RAP2 LRP12 NDRG4 FLNA RASGEF1B OLFM1 PRIM2 CD80 SLC7A8 PRKCE BAZ1A SS18 WWC1 NAPB BNIP2 CARTPT PHYHIP ELOVL7 DIXDC1 PRRG4 KCNC2 CLIC5 TPD52 GLS OGFOD1 MAP2K6 OPN3 KCNQ3 ABCA5 ANXA1 ENC1 RAB3A ASAH2 ACSBG1 CPXM1 KCTD16 PRC1 TSPAN5 FBN2 LZTS1 SOX6 GAL3ST1 CHST11 MAPK8IP2 DCK TAGLN2 CDCA3 MORC4 KLHL2 RACK1 DEPDC1B FAIM2 CPNE9 SLC6A17 RPS18 ZC3H12B RAB11FIP4 CDKL4 AGTPBP1 NOS1AP GOT2 E2F8 SACS RCAN2 GIT1 PPIB DOCK11 MAP2K1 CTSC DBNDD2 RRAGB SFRP2 CASP3 TTLL11 SH3D19 NCAPG ERBB3 CENPH KIRREL3 PCYT1B ZCCHC12 RAVER2 AIFM3 FANCA CDCA5 RGS17 TUBA8 BIRC5 NEXN AADAT DCX FRMPD1 ATP13A4 PPP1R1A CPLX2 GPR37 CAPNS2 UBASH3B TRPM3 AGRN RGS1 CTNNA3 HEATR5A TRIB1 FRY SPRY4 RPIA PNPLA1 CYGB CENPQ PLK2 ITGA9 BSN C1QC DDX21 GSK3A CDT1 GPNMB GPR6 RYR2 CPEB3 WDR62 SLC17A5 DCUN1D4 AGT SOX10 SLC44A5 ORAI2 LIMS1 HPS5 LGALS3 COL16A1 ADARB1 MMP17 ANKRD55 PAK5 GRIN3A CAPN3 TPM4 CNTLN MGST2 PARP8 PLK1 KIF22 SVIL NID2 TMOD1 SIPA1L2 COL4A2 TLE3 NASP CCNA2 USP31 GRM4 BDH1 EPHA4 TMCC2 MELK SGSM3 CD68 ACVR1C RAB30 PYGM HYAL1 HNMT UNC13C HTR1A ADAM11 MFAP3L SEMA5A LYN MYT1L SLC26A2 TPCN2 ZNRD2 NRN1 AKAP13 COBL PGR SYNGR3 ST6GALNAC5 KCNS2 DLGAP3 B3GAT2 RPS4X RIN1 PRKAR2B LZTFL1 GRAMD2B TMEM14A CHAF1B PPP3CB GLIPR1 TSPAN2 STAT3 IL12A KNTC1 SPIN4 B3GNT7 RNF14 CALU FKBP1B CFTR TRPC1 RASGEF1C CRISPLD1 MPP3 CAMK1D DHCR24 RUNX1T1 TUBE1 C1QTNF4 PRLR FNBP1 CDC42SE1 GJA1 PCSK1N CMBL LGI3 AQP9 CAMK2G TAF1D GREM2 NRSN1 CDC25C RUNDC3B ZC3HAV1 SVOP MFRP PDE1A KLHL29 ABCA1 HHIP TMEM38A ITPRID2 CDCA2 ZBBX CHL1 SOX2 RNF150 PIGA ADCY8 EFNA3 GRIN2A SLC5A11 EDNRB TMEM132A FNDC5 MYT1 KIF2C SELENON PLAAT1 MYL6B POU3F4 HMMR TSPAN6 NPY KCNK10 RNF26 NELL1 GRIN2B CHRDL1 VAMP1 SOX9 ANKRD28 LIMA1 PCLO COBLL1 ENTPD6 KCNH8 KCNC1 MYO1D SYP SOAT1 SLC60A1 CAP2 UBE2C FBXO5 HRK TMEM47 SORCS3 COL4A1 ARHGAP17 RASSF4 KCNH3 TRIM36 PPP4R4 FOXM1 GNAI2 MPP2 FGFR1 ADCY9 RAP1B SNPH FIP1L1 KCNG3 SCAMP1 IL21 EDNRA HNRNPH1 PPIC QPCT DNAJC27 RAB11FIP5 PLAU DDN CALM3 SEZ6L2 NMNAT2 DNAI4 EXOSC8 RASL10B RAPGEFL1 PBK RGS2 RASL10A NPAS2 SLC4A3 TRIB2 TMEM151A STK32A RGS4 PRRT1 NELL2 CABLES2 MMP2 DENND2A GPR139 FUCA2 ZDHHC8 KCNJ6 IGSF1 SLC7A11 JAKMIP1 MOG PSME2 ATP6V1A GBA1 POLA1 VAMP2 RAB4A AK1 GFRA1 DPYSL3 CLDN2 NRSN2 SMC3 SENP1 SPAG5 SYT3 WDHD1 CCKBR ENDOD1 HNRNPUL1 SDC4 BCAS1 C1QB CASD1 ENO2 NUAK1 TGFBR1 GPD2 DNAJC16 B3GALT2 TTC9B CASKIN2 FZD10 NEFL RASD2 OSBPL3 GLT1D1 PVALB PDLIM5 PALM PPFIBP1 WDR19 ELF1 TOMM34 RASGRF2 GRM5 GAD1 DBF4 GPR137 DDX11 DLG2 PDZRN4 NKX2-2 GNB4 SULT4A1 NCAN MYH9 SORL1 PARP11 LBR STRBP PAQR9 TRIM67 ASB1 CNTNAP1 FRMD8 RNASEK DPYD REPS2 NPY1R SBF2 KCNN2 HRH3 KIF23 FGFR2 POLE SGSM1 SLC1A3 CDK5R1 CLSTN3 CHRM2 HAPLN2 DSN1 COL5A3 ITGB1 MAST3 SLC2A3 MAN2B1 KIFC2 ATP2B4 JPH1 PFKM EFHC2 FBLN2 RELL2 HNRNPA2B1 TTC19 NPAS4 RAD54L IL1RAPL2 PPIL6 SCN1B CHST3 CPLX3 GPR22 KCNH4 LIN9 ESPL1 BLTP3B CASK TMEM130 LXN PPP1R14B CLDN11 GULP1 CPNE5 TAGLN3 RGS9 RRM2 ARF3 DLX2 RPLP0 MAP3K1 CCNB2 KIF5C SLC14A1 CTTNBP2NL SLCO1C1 ATP6V1B2 PREPL ISL1 NAPG SLIT3 PA2G4 SEC14L5 AMIGO1 P4HB YPEL2 SHMT1 PLEKHG2 EXTL1 ELAVL2 FLRT2 GAD2 LPGAT1 CALCB PLAC8 ACAN ZWINT SSRP1 TACR1 THRSP NDST3 EPHA3 EPS15 ABHD2 FAT1 PHACTR4 SYT12 ANO6 PPP3CA SLC38A1 IGSF10 ELOVL6 PLCL1 CYFIP2 ADRA1B HELLS CD63 RET SFRP4 MAG CD22 NEUROD6 HAPLN1 CORO6 RPS20 GOLM1 MBP DGKB CHEK1 CHCHD10 TOP2A KNL1 TACR3 TPD52L1 CLYBL ACSS1 ABLIM2 OLFML1 ATP7A PLD3 ATCAY LGI2 DNAAF11 PLCB1 PPME1 SCN8A SYNE2 TBC1D9 MTHFD2 ACOT11 MADD CASP4 DNAJC15 TRPC4 IGFBP2 SPATA18 PRKACB MTMR7 FAAH NECAB3 CACNB4 KCNK4 SGO2 MCM2 LRRC3B ST18 IFIH1 CACNB1 CLEC11A PRKAR1B GRIN1 HTR1B SYNJ2 DCLRE1A KIF15 ACP5 CDH19 CACNA1I SH3GLB1 ADAMTS9 GABBR2 RAB33A NTSR2 GLTP CDC42EP2 CD276 HTR2C TNFRSF1A ADCY7 KIF20B RAB8A GFRA2 GABARAPL1 RUNX3 CBX3 UBE2W GLIPR2 ITGAL ENTPD2 NTS ATP1A3 RBPJL HTR4 TPX2 DUSP6 PCDH8 UHRF1 H3-3B RASA3 PTTG1 PABPC1 SYN2 MAPRE1 SLC16A7 ENTPD3 SLIT1 MPEG1 RAB3B PLXDC1 MPZL1 FAS NSD2 FBXO9 SHC1 SSBP2 CDK2 SLC4A11 ESM1 RABAC1 SH3PXD2B ABCB4 DMD KCNAB2 SH3BGRL2 KCNF1 ITGAV EPS8 TUBB3 KCNAB3 PRKX CACNG3 CHN1 DKK3 PITPNM1 DUSP3 PFKP CNTN3 RPL10A CDH8 SGPL1 CEP135 PNCK SMOC1 CCND1 HABP4 KCNA2 RRAGD LSM6 GPR149 MCL1 RERG FN3K SLC30A3 ICAM5 RNF220 ADAP1 ANKRD13D MED12 MEST TMEM125 WDR54 TIAM1 SLC17A7 KIF14 CDS2 RBM4 RPL22 ATM TBR1 NUSAP1 RASGRP1 CACNG4 EGFR NHSL1 ERGIC1 LAMC1 CASP7 IFIT2 VIM GPR26 KALRN SYNJ1 DNAJB4 PNMA8A ABHD8 FCHO1 SYT5 SYNE1 CACNB2 ADM RXRG MLC1 UBE2O MCM10 VAV2 HSPA4L RPH3A SLC7A14 DIRAS2 CLEC7A KCNQ2 MORN4 ADRB1 CAV2 CIB2 PTPN5 DISP2 TYRO3 UGCG CPNE6 CROT NID1 GAB1 FGF13 UNC5D RAB36 CELSR2 ATAD5 ALDH5A1 ZMIZ1 ROGDI SLC35D3 ARHGAP19 APLP2 B4GALNT1 LGI1 SLIT2 DSCC1 RYK NAPA SLC25A23 ARHGAP18 CDK4 RIDA C1QA CTH SLC12A4 CD93 AK5 ITGA8 PDYN EPM2A PARP12 IGF2 HTR2A LTBR SGO1 PDE2A RTL5 HCN2 PTPRG SLC13A3 TAX1BP3 ABR WIPF1 ANAPC1 KCNH7 LIX1 STK32C PEX5L GPR83 RFC4 NPR3 IQSEC2 TMPO CHRM1 CDKN2C CDC20 NKD1 LPP ANGPT2 GALNT10 TMEM59L TFDP1 HSPA12A POSTN PIP5K1C NARF ACTL6B WSCD2 USP2 KIF13A SIPA1L1 PLAG1 ACTN1 SCG5 DYNLT3 IQGAP1 OPRK1 WDR7 EZH2 ANP32B TOM1L1 UBL7 KCNV1 SEC24A NRG3 TMEM63C ACSL6 KCNB2 ACTN2 BOC PMF1 TRIM66 SNAP25 ZMAT4 PLEKHG3 GRK2 DLGAP5 BEX4 EZH1 MYO10 CBLN4 SORBS2 KBTBD4 ATP6V1G2 DNM1 SLC24A4 PRDM1 RORA OPRM1 DLG5 MICAL2 PDE3B TNNC2 PLEKHH2 GUCY1A2 CHST7 PLCE1 BTBD3 KCNH1 PIK3R1 NES PJA2 HECW1 SLC6A9 SULF2 SH3GL2 PTPRN2 MARCKSL1 FEZF2 SERPINI1 RAB6B APAF1 SEC61A1 TNPO1 CLMN MYBL2 PROX1 CENPT FBXL13 HIPK2 BSPRY RXFP1 FBXL16 ICAM1 NEDD4L ASCL1 SNTB1 FABP7 R3HDM1 NRXN2 PCNA FAH EFHD1 S100A10 CCL27 MICAL1 IL2RG SKP2 PHLDA1 KIF9 EML1 GUCY1A1 CRKL AMZ1 CDH7 AFAP1L2 FZD2 TNFRSF12A SLC25A33 KCTD1 SNAP91 MDC1 RPS19 SLA BAG4 GABRB2 FGF9 CNN2 SCN3B MAPK7 MATK S100B FBXO34 KCNAB1 ESCO2 P2RX7 FCER1G TRAK2 DCLK1 TRIM21 PPP1R1B RAB9B CALB2 ACSS2 RPL7A WNT2 CHGB PCP4 GALNT9 NAV1 NCAPG2 DLX1 ZDHHC23 EXPH5 NEUROD2 WSB2 SLC24A2 SOSTDC1 SH3PXD2A LANCL1 BUB1B TTPA NAP1L5 DCTD DSE TROAP SMAD5 OXCT1 CLDN10 ADORA2A CRY2 FOXP2 NGEF SLC4A4 RARA NDRG3 CCNF PGM2L1 NAP1L2 DAPK1 HAS2 KCNMA1 SUSD2 DCLK3 PPP4R1 EMP3 TUBB2B GALM LIN7B
